Gene lists read by software from the paper's tables and supplementary files (Rummagene). Names were converted to human gene symbols, whatever the organism studied; row order is not kept.

Genes (22): CIITA, NAIP, NLRC3, NLRC4, NLRC5, NLRP1, NLRP10, NLRP11, NLRP12, NLRP13, NLRP14, NLRP2, NLRP3, NLRP4, NLRP5, NLRP6, NLRP7, NLRP8, NLRP9, NLRX1, NOD1, NOD2
Column: 12672_2025_2982_MOESM3_ESM.xlsx-SheetName-Unnamed_1; 12672_2025_2982_MOESM4_ESM.xlsx-SheetName-Unnamed_1; 12672_2025_2982_MOESM5_ESM.xlsx-SheetName-Unnamed_1; 12672_2025_2982_MOESM6_ESM.xlsx-SheetName-Unnamed_1

Paper: PMC12214219
